Paper: PMC6129719
Source: Rummagene, which extracts columns of genes from supplementary tables. Genes are given as human symbols even where the study used another organism, and not in the table's order.

Column: main.nxml--Assay_procedure
Caption: 309; GALC, 238; ID2S, 156; GALN, 14; ARSB, 102; NAGLU, 201; and GUSB, 504 (**Table 2**)  Analytical ranges for 11 LSD enzyme activities by LC-MS/MS6-plexGAAIDUAABGASMGALC3-plexGALNARSB2-plexGUSB
Genes (8): A1BG ARSB GAA GAL GALC GUSB IDUA SMPD1
